Gene lists read by software from the paper's tables and supplementary files (Rummagene). Names were converted to human gene symbols, whatever the organism studied; row order is not kept.

Genes (160): ANG AREG ATG5 ATM AURKB BBC3 BCL2 BCL2L1 BCL2L11 BCL2L2 BMI1 BRD4 CCL11 CCL13 CCL16 CCL2 CCL20 CCL26 CCL27 CCL3 CCL7 CCL8 CCN1 CCNA1 CCNB1 CCND1 CCNE1 CDK2 CDK4 CDK6 CDKN1A CDKN1B CDKN2A CDKN2D CEBPB CENPA CHEK2 COL2A1 CSF2 CSF3 CTNNB1 CTSB CXCL1 CXCL12 CXCL2 CXCL3 CXCL5 CXCL6 CXCL8 CXCR2 E2F1 EGF EGFR ELAVL1 ELK1 EREG ETS1 FAS FGF2 FGF7 FN1 FOS FOXO1 FOXO3 FOXO4 GATA4 GLB1 HGF HMGA2 HMGB1 HMGB2 HNRNPD ICAM1 ICAM3 ID1 IFI27 IFNA1 IFNB1 IFNG IGFBP2 IGFBP3 IGFBP4 IGFBP5 IGFBP6 IGFBP7 IL10 IL11 IL11RA IL13 IL15 IL1A IL1B IL5 IL6 IL6ST IL7 IRAK1 ITGB1 JUN KITLG LMNB1 MAP2K4 MAPK11 MAPK12 MAPK13 MAPK14 MET MIF MKI67 MMP1 MMP10 MMP12 MMP13 MMP14 MMP2 MMP3 MMP7 MMP9 MTOR MYBL2 MYC NFKB1 NGF NRG1 PDGFA PGF PIGF PLAT PLAU PLAUR PLK1 PML RB1 RBL1 RBL2 RELB SERPINB2 SERPINE1 SIRT1 SRSF1 STAT1 STAT2 STAT4 TIMP1 TIMP2 TNF TNFRSF10C TNFRSF10D TNFRSF11B TNFRSF1A TP53 TREM1 TSPAN11 TSPAN13 VCAM1 VEGFA VEGFB VEGFC ZFP36 ZNF410
Column: ACEL-20-e13450-s001.xlsx-Table_5-Senescence_gene_list
Caption: two populations (Figure 1d). Among the most enriched genes in the RFPHigh samples (Table **S1**)  Table S1‐S7  Click here for additional data file

Genes (162): ANG AREG ATG5 ATM AURKB BBC3 BCL2 BCL2L1 BCL2L11 BCL2L2 BHLHE40 BMI1 BRD4 CCL11 CCL13 CCL16 CCL2 CCL20 CCL26 CCL27 CCL3 CCL7 CCL8 CCN1 CCNA1 CCNB1 CCND1 CCNE1 CDK2 CDK4 CDK6 CDKN1A CDKN1B CDKN2A CDKN2D CEBPB CENPA CHEK2 COL2A1 CSF2 CSF3 CTNNB1 CTSB CXCL1 CXCL12 CXCL2 CXCL3 CXCL5 CXCL6 CXCL8 CXCR2 E2F1 EGF EGFR ELAVL1 ELK1 EREG ETS1 FAS FGF2 FGF7 FN1 FOS FOXO1 FOXO3 FOXO4 GATA4 GLB1 HGF HMGA2 HMGB1 HMGB2 HNRNPD ICAM1 ICAM3 ID1 IFI27 IFNA1 IFNB1 IFNG IGFBP2 IGFBP3 IGFBP4 IGFBP5 IGFBP6 IGFBP7 IL10 IL11 IL11RA IL13 IL15 IL1A IL1B IL5 IL6 IL6ST IL7 IRAK1 ITGB1 JUN KITLG LMNB1 MAP2K4 MAPK11 MAPK12 MAPK13 MAPK14 MET MIF MKI67 MMP1 MMP10 MMP12 MMP13 MMP14 MMP2 MMP3 MMP7 MMP9 MT-CO2 MTOR MYBL2 MYC NFKB1 NGF NRG1 PDGFA PGF PIGF PLAT PLAU PLAUR PLK1 PML RB1 RBL1 RBL2 RELB SERPINB2 SERPINE1 SIRT1 SRSF1 STAT1 STAT2 STAT4 TIMP1 TIMP2 TNF TNFRSF10C TNFRSF10D TNFRSF11B TNFRSF1A TP53 TREM1 TSPAN11 TSPAN13 VCAM1 VEGFA VEGFB VEGFC ZFP36 ZNF410
Column: ACEL-20-e13450-s001.xlsx-Table_5-Unnamed_1
Caption: two populations (Figure 1d). Among the most enriched genes in the RFPHigh samples (Table **S1**)  Table S1‐S7  Click here for additional data file

Paper: PMC8520715
